Paper: PMC11918809
Source: Rummagene, which extracts columns of genes from supplementary tables. Genes are given as human symbols even where the study used another organism, and not in the table's order.

Column: DA2024-1089236.nxml-Table_2-Gene
Genes (6): CTSL ZNF713 PSME2 TRPV2 GAPDH CXCL8
